Paper: PMC11527726
Gene lists read by software from the paper's tables and supplementary files (Rummagene). Names were converted to human gene symbols, whatever the organism studied; row order is not kept.

Column: fphar-15-1483686.nxml-TABLE_2-Genes
Genes (5): JAK2 VEGFA GAPDH IL6 STAT3
